Gene lists read by software from the paper's tables and supplementary files (Rummagene). Names were converted to human gene symbols, whatever the organism studied; row order is not kept.

Genes (11): ATP2A1 CAMKV CLCN2 CYP2D6 DPYD GANAB GDF11 PPM1B SPEG TAB1 WNT4
Column: 41398_2025_Article_3437.nxml-Table_1-Dataset

Genes (63): AKR1B1 APOM ATP2A1 BTN3A2 CAMKV CD180 CELSR3 CLCN2 COL7A1 CYP2D6 DAG1 DPYD EGFL8 EP300 ERBB3 GANAB GDF11 GFOD2 GPX1 GSTM4 H3C10 H4C11 HABP4 IK IL27 IL34 IMPDH2 ITIH3 KCNB1 KCNF1 LMTK1 LNPEP LYG2 MAP3K14 MAPT MGP MPL NEK4 NEU1 NR1H3 NR4A2 OGA PCDHA2 PLK2 PPM1B PRADC1 PRKD1 PSMD14 PTPRF SCN2A SIAE SPEG SREBF2 SULT1A1 SULT1A2 TAB1 TEX14 THRB TIE1 TUBA1C WNT10A WNT3 WNT4
Column: 41398_2025_3437_MOESM1_ESM.xlsx-S8-Table_S8_The_instrumental_variants_for_significant_expressions_and_annotations; 41398_2025_3437_MOESM1_ESM.xlsx-S9-Table_S9_The_results_of_the_MR_analysis_of_significant_druggable_genes_and_cognitive_performance; 41398_2025_3437_MOESM1_ESM.xlsx-S10-Table_S10_Sensitivity_analysis_of_the_significant_druggable_genes_and_cognitive_performance

Genes (12): ATP2A1 CAMKV CLCN2 CYP2D6 DPYD ERBB3 GANAB GDF11 PPM1B SPEG TAB1 WNT4
Column: 41398_2025_3437_MOESM1_ESM.xlsx-S11-Table_S11_The_results_of_the_MR_analysis_of_candidate_druggable_genes_and_cognitive_functions; 41398_2025_3437_MOESM1_ESM.xlsx-S12-Table_S12_Sensitivity_analysis_of_the_candidate_druggable_genes_and_cognitive_functions; 41398_2025_3437_MOESM1_ESM.xlsx-S15-Table_S15_MR_results_of_significant_candidate_genes_and_neurological_disease_outcomes_in_IVW_or_Wald_ratio_methods; 41398_2025_3437_MOESM1_ESM.xlsx-S16-Table_S16_The_results_of_Steiger_filtering_analysis_of_significant_candidate_genes_and_outcomes

Genes (10): CAMKV CLCN2 CYP2D6 DPYD ERBB3 GDF11 PPM1B SPEG TAB1 WNT4
Column: 41398_2025_3437_MOESM1_ESM.xlsx-S13-Table_S13_MR_results_of_candidate_druggable_genes_and_white_matter_structure_in_IVW_or_Wald_ratio_methods; 41398_2025_3437_MOESM1_ESM.xlsx-S14-Table_S14_MR_results_of_candidate_druggable_genes_and_cortical_and_subcortical_structure_in_IVW_or_Wald_ratio_methods

Genes (5): CLCN2 CYP2D6 DPYD ERBB3 GANAB
Column: 41398_2025_3437_MOESM1_ESM.xlsx-S17-Table_S17_Identification_of_druggable_targets

Paper: PMC12198403
